Paper: PMC11326326
Source: Rummagene, which extracts columns of genes from supplementary tables. Genes are given as human symbols even where the study used another organism, and not in the table's order.

Column: nihpp-2024.08.02.24310874v1.nxml-Table_1-Nearest_Gene
Genes (23): SLC25A37, PI15, DOK5, KLHL3, AP3M1, MECOM, DSP, ELN, PALLD, LSM3, PGAP3, TNS1, UHRF1, ANKRD1, TTN, HDGFL1, CDKN1A, HMGA2, NPR3, MYO18B, ADPRHL1, WNT9B, PLEC

Column: nihpp-2024.08.02.24310874v1.nxml-Table_2-Gene
Genes (11): LXN, FES, PAM, MSRA, HYOU1, CCN3, RSPO3, CTSC, CLEC6A, FURIN, ERBB2

Column: media-5.xlsx-BDT4-SerumProteinMR-exposure
Genes (984): TCN2, CLEC5A, MEP1B, CD28, TFPI2, ICAM5, TNFRSF10A, TACSTD2, TIMP4, DKKL1, LPL, TNR, IL33R, ELOA, WARS1, CEACAM5, KAZALD1, CELA3A, ENPP7, MEPE, FGF21, CEACAM8, HMOX1, PTPRF, ENPP2, FAS, IL19, IL12B, SCGB1A1, PDGFC, LILRB5, PTPRS, GFRA2, CD200, SPOCK1, MYO9B, SLIT2, SLC16A1, NRP1, CCL13, CCL17, GPR37, EREG, TNXB, CD14, RBP5, PCDH17, HSPG2, STX16, CARHSP1, VASN, RARRES1, CD55, SSC4D, MZB1, CDNF, LY96, GRK5, TPMT, DOK2, ARG1, CCDC80, ASGR1, AMY2A, LIFR, TFF2, NECTIN2, TIMD4, CNDP1, TFF1, IL10, NUCB2, TNFRSF6B, SEPTIN9, LGALS8, OMD, IQGAP2, XRCC4, CD207, CCL21, TNFSF12, LILRA2, AGXT, PARP1, PAG1, IL17D, PLA2G4A, THY1, BOC, LAMA4, ANPEP, EDAR, ARSB, GGH, CD300E, PAEP, IL18R1, CREG1, FIS1, C1QTNF1, FADD, TNFRSF11B, GP2, KIRREL2, LILRB1, CHL1, HEBP1, SUSD2, DKK3, NOMO1, IL16, TXNDC5, IL17RA, RET, GRAP2, CPXM1, CASP8, CDHR2, FOLR3, LTBP3, PDCD1LG2, ACAA1, LGALS1, FURIN, TXNDC15, IL32, CEACAM1, PCDH1, CSF3, TYRO3, PTX3, ROBO2, PON2, CCL7, ALCAM, FUCA1, GCNT1, TIE1, VSTM2L, ITIH3, MAP4K5, SERPINB9, IGFBP2, IGFBP3, ARSA, IL18, PADI2, KLK6, SIGLEC7, HS3ST3B1, HYOU1, CD300LG, CST7, PM20D1, FAP, CXCL17, SIAE, FCGR3B, LILRA5, PILRB, FAM3B, BAIAP2, SMOC2, RGMB, MMP8, KLK1, VSTM1, RTN4R, CHAC2, HLA-E, TEK, NELL2, YES1, CPM, ANGPTL2, MITD1, KITLG, TNFRSF1B, PROK1, B4GAT1, NCF2, CHIT1, PRDX3, BTN3A2, TMPRSS15, SCARF1, AOC3, LRIG1, GMPR, IL36R, FGF2, DLK1, OSM, IL4R, ALPP, TPPP3, CR2, CTRB1, REG4, CCL25, VAT1, CXCL1, SLAMF1, HMBS, LAMP3, RSPO1, LEFTY2, MUC16, AGR2, SELPLG, DSG3, SEZ6L2, SERPINA12, PEAR1, SIGLEC6, CDH17, CD58, CDH5, ITGB2, FCRL6, S100A11, CD274, IL6ST, FABP4, KLK4, SCGB3A2, AHCY, CBLN4, ENG, CDH2, CD300LF, BLMH, DAPP1, SPINK1, CD59, IL10RA, CASP3, EPHX2, IGFBP7, TGFBR3, GPC5, OLR1, IL1RAP, ITGA6, BANK1, CCL14, ACTA2, PSRC1, MSRA, TNFSF14, LAG3, VNN2, FCGR2B, WASF1, ULBP2, MYOC, CCL27, TYMP, LXN, PLA2G2A, TNFRSF13C, CX3CL1, CST6, CPA2, PIGR, LGALS3, IL2RA, ROR1, DSG2, ADAMTS8, LPO, LYAR, ADGRG1, CALCOCO1, SMPDL3A, FLT4, VTCN1, WIF1, KLK14, ANGPTL1, FABP6, CLEC4A, OSCAR, PLAT, DCTPP1, BAG3, CD38, AMN, NSFL1C, CCL19, MMP1, CA5A, ANXA11, GRN, CXCL12, CST3, PAPPA, LEPR, CTSS, ACOX1, RNASE3, DNAJB1, CEP43, CDH15, PNLIPRP2, SNCG, KDR, MGMT, GGT5, CD6, FABP9, GSTA1, ANGPT2, PI3, FCRL2, APOH, COMT, KLK11, GAL, ST3GAL1, LRPAP1, MEGF10, FCER2, FCRL3, GPA33, ENO2, DLL1, FCAR, NRP2, CA13, RBP2, SAMD9L, EFEMP1, VAMP5, LYPD3, CPVL, CERT1, NFATC1, TNFSF13, SCG3, CRNN, TNFRSF8, DPEP1, TNFAIP8, CRTAC1, VCAN, SORT1, CRH, PBLD, MIF, CPB1, DNPH1, EZR, SEZ6L, FXYD5, IGF2R, SMOC1, ALDH1A1, ACP5, FBP1, CANT1, F2R, KLK10, CD33, ACAN, CD27, CGREF1, ENAH, NRCAM, MEGF9, DBNL, INHBC, LRRC25, TFRC, CXCL9, SLC39A14, CXCL14, IL1RN, LAYN, DPT, TACC3, BMP6, FOLR2, PRDX6, GAS6, IL10RB, LTBR, DNER, ISM1, IL17C, CRELD2, AIF1, XCL1, PRSS8, CCL3, MDGA1, BSG, MATN2, GZMH, GZMB, IL1R2, RASSF2, DBI, LTA4H, ADH4, ADAM15, FKBP4, NBL1, HNMT, CD48, CST5, MMP12, ICAM4, SELP, WFIKKN2, TNFSF10, CTSH, ARHGAP25, ADGRE2, NECTIN4, NADK, GALNT10, RILP, PLIN3, VMO1, SULT1A1, PLXDC1, SPINT2, IDUA, MSMB, GZMA, MASP1, KLK13, PSME2, LRP11, PLA2G1B, MERTK, CNPY4, ANXA5, GDNF, CLEC4D, KLB, CA2, HDGF, KIT, FCN2, TGFBI, TMPRSS5, IL17F, PRKAB1, MUC13, MANSC1, CTSD, TNFRSF13B, CLEC10A, EGFR, SCARB2, CDKN1A, HSPB1, KLRD1, PILRA, CCL16, MATN3, S100A16, WWP2, ST6GAL1, HCLS1, ADAMTS15, CRISP2, CES3, CKAP4, BIN2, SPINK5, DDC, ITGAV, CNTN1, CXADR, CAPG, MCAM, PARK7, FCRL1, KLK12, FOXO1, ITGB6, SOST, KIR2DL3, FGF23, PVALB, DNMBP, MOG, MAPK9, LGALS4, PGLYRP1, LRRN1, CD163, PTPRM, GGT1, PRELP, CDHR1, LYPD8, CTSC, COL4A1, DPY30, NTRK3, PODXL, CNTNAP2, SERPINB6, ERBB4, CNTN2, OMG, CCL28, BTC, KRT5, TLR3, ANG, RGMA, QPCT, CXCL13, DTX3, SCLY, BTN2A1, IMPA1, SCRN1, CD8A, RSPO3, FKBP1B, NT5E, PON3, IFNL1, AGRN, AXIN1, GLB1, CRADD, PIK3AP1, SKAP1, CD200R1, CRTAM, TNFRSF10B, LY75, SEMA3F, DRAXIN, APOM, CLEC4G, NCAM1, EPHB4, DPP6, CHRDL2, F3, SIGLEC10, RABGAP1L, AMIGO2, GNLY, SOD2, PCOLCE, PFKFB2, AOC1, FABP5, FCGR2A, ATP5IF1, BST2, FABP2, EFNA1, AARSD1, LILRB4, CDCP1, CA4, NFASC, PTPRN2, PRTN3, SFTPA1, CD300C, SCARF2, ITGAM, FGR, BST1, NID1, EPS8L2, AREG, HGF, CHI3L1, SUMF2, KRT19, ITGB5, ENPP5, TREM2, SERPINB8, PDCD5, CNTN3, NPPB, MANF, CIAPIN1, PLXNA4, ROBO1, BCAN, ICOSLG, CXCL8, DKK4, TNC, CD46, CLUL1, PXN, NCR1, LTBP2, FHIT, LGMN, MILR1, MPI, SORD, ODAM, FES, KEL, EGF, GFRA3, S100A4, PRSS2, SORCS2, PAM, CES1, THBS4, SERPINA9, ICAM1, CD79B, CNTN4, LCN2, VSIR, RWDD1, PLTP, SF3B4, LPCAT2, CD83, ADA2, CNTN5, FXN, UMOD, IGSF3, CCL20, ANKRD54, SPON1, OBP2B, TNFRSF9, CHMP1A, SFTPD, NUDT5, TBCC, HPGDS, C2CD2L, LSP1, NID2, ALDH3A1, TGFA, COMP, DCBLD2, MARCO, CRACR2A, CEACAM21, ATXN10, TAFA5, SCARA5, CTSL, MFGE8, HMOX2, NELL1, LGALS9, ICAM3, NTF3, B4GALT1, CLEC1B, CRIM1, TNFRSF11A, PVR, TFPI, IL22RA1, IDI2, TRIM5, FKBP5, FUT8, CDC27, BPIFB1, GP1BA, LILRB2, SLC27A4, NPTX1, FLT3, KLK8, CD74, SFTPA2, EGFL7, GLO1, SERPINA11, CD164, PDGFRA, AKR1B1, NRTN, DSC2, HLA-DRA, VASH1, EPHA1, CLIP2, RARRES2, FRZB, ZBTB16, LTA, DDAH1, FASLG, IL17RB, SLAMF7, CHGB, PPCDC, NT5C3A, GLRX, NPTXR, MPO, ITGA11, MAX, ANGPTL3, CASP10, F7, LHB, NINJ1, GFER, GP6, SPINK4, SNX9, RIGI, TREML2, IPCEF1, ACP6, TNFSF11, ABHD14B, SESTD1, CD22, RRM2B, GSTP1, ADGRE5, CA3, ADGRB3, IGSF8, SULT2A1, THOP1, ACVRL1, SLITRK6, SHMT1, IFNLR1, CD84, MMP10, PRDX1, SMPD1, PRTG, ENTPD6, TGM2, CLEC4C, CD160, SOD1, DKK1, ANGPTL4, GSTA3, VWF, SELE, ERBB2, VEGFA, FST, P4HB, CLEC7A, DPP4, PLAUR, RNASET2, CCN1, WFIKKN1, TNFRSF19, CDON, UXS1, CA1, CD276, MME, TCL1A, SCAMP3, AKT3, GALNT3, SLAMF6, CLEC11A, VCAM1, STC1, CCS, COL18A1, RTBDN, SIGLEC5, FGFR2, AXL, IL12RB1, IGFBP6, HYAL1, ANGPT1, PRTFDC1, CXCL11, CEP20, GPC1, FGFBP1, FABP1, GBP2, MAVS, SFRP1, CCL11, FGF5, BCAM, CDH6, REG1B, CRIPTO, IGFBPL1, CCL24, LAIR1, CALCA, NUB1, TINAGL1, ADAM8, FLRT2, ADAMTS13, CLEC1A, F11R, TBC1D23, VWA1, CCL2, CPPED1, SDC1, SSC5D, KYNU, AFP, ADA, RABEPK, LAIR2, CD4, NCAN, CCN3, AKR1C4, CA6, ISLR2, GLT8D2, CCN2, CAMKK1, CSF1, FAM3C, THBD, NUDT2, MCFD2, CCL23, ITGB7, ENTPD5, LBP, PTS, TGFB1, IL6R, TIGAR, CCL18, SPINT1, APEX1, REG1A, SERPINB1, GPNMB, SPP1, KIR3DL1, ESM1, IFNGR1, TBC1D17, PDCD6, SEMA4D, PKLR, GFRA1, TNFRSF1A, SPARCL1, MIA, CPA1, OGN, APBB1IP, GDF15, HPCAL1, PADI4, TIMP3, SPINK6, CLEC6A, CTSF, MSR1, GALNT2, CRHBP, EPHA2, S100A12, SIRPA, RELT, CDHR5, USP8, CCN4, ADAM23, STX8, FCRLB, WASF3, LY9, SNAP29, CLPS, IL15RA, CD302, MLN, SEMA7A, THBS2, SIGLEC9, SPON2, PSME1, SLAMF8, CD69, MGLL, HAVCR1, NFKBIE, LY6D, IL34, IGF1R, CXCL6, GFAP, MMP7, PAMR1, PSG1, AMY2B, PCSK9, SERPINE1, CXCL5, CTSB, CPE, PLA2G15, C1QA, PLXNB2, FOLR1, AGER, EGLN1, IL7R, CTSV, COL6A3, MPHOSPH8, TP53, TNFRSF14, APP, ICAM2, MMP9, FSTL3, IFNGR2, MSLN, OSMR, SIGLEC1, PRSS27, CC2D1A, CRIP2, WFDC2, SERPINB5, IL5RA, CTRC, HS6ST1, CA12, CD209, SCGN, IL1R1, TDRKH, WNT9A, STK4, EPHB6, SETMAR, PIK3IP1, SPRY2, CBLIF, ASAH2, OXT, NCS1, CD40, TST, ADAMTS16, PTN, CCL8, HBQ1, CD5, CCL5, CDSN, THPO, CEBPB, REG3A, CD177, CTSO, EBAG9, NOS1, SIRPB1, NAAA
